Gene lists read by software from the paper's tables and supplementary files (Rummagene). Names were converted to human gene symbols, whatever the organism studied; row order is not kept.

Genes (15): KLK3 KLK4 KLK7 KLK9 KLK14 KLK1 KLK13 KLK12 KLK5 KLK6 KLK15 KLK8 KLK2 KLK10 KLK11
Column: ijms-27-00225.nxml-Table_1-KLK; ijms-27-00225.nxml-Table_A1-KLK; ijms-27-00225.nxml-Table_2-KLK

Genes (11): KLK9 KLK6 KLK1 KLK14 KLK10 KLK13 KLK15 KLK8 KLK12 KLK5 KLK7
Column: ijms-27-00225.nxml-Table_3-KLK

Paper: PMC12786316
